Paper: PMC7923612
Gene lists read by software from the paper's tables and supplementary files (Rummagene). Names were converted to human gene symbols, whatever the organism studied; row order is not kept.

Column: 13287_2021_2223_MOESM1_ESM.docx-0-GAPDH
Caption: Additional file 1: Supplementary Materials- Table 1. The sequence of primers used in PCR
Genes (13): ALKBH5, BGLAP, CREB1, DSPP, FTO, GAPDH, IBSP, LPL, METTL14, METTL3, PLK1, RUNX2, WTAP
